Paper: PMC9003977
Source: Rummagene, which extracts columns of genes from supplementary tables. Genes are given as human symbols even where the study used another organism, and not in the table's order.

Column: 40104_2022_697_MOESM6_ESM.xlsx-S4-Table_S4_miR-148a-3p_predict_target_genes
Caption: (Fig. 3A). Furthermore, we predicted the target genes of the two most expressed miRNAs (miR-1**4**)  Additional file 6: Table S4. miR-148a-3p predict target genes
Genes (581): AADAT, AARS2, AATF, ABCC4, ABCD2, ABCF2, ABHD12, ADAM12, ADAM17, ADAMTS1, ADAMTS19, ADAMTS20, ADARB2, ADCY2, ADGRB3, ADGRG2, AGFG1, AKAP1, AKAP10, AKAP12, ALCAM, ALS2, ANKRD13C, ANO2, AP1G1, APOB, APOH, ARF4, ARFIP1, ARHGAP25, ARHGEF7, ARNT2, ARPP19, ARRDC3, ASAH1, ASMTL, ASXL2, ATCAY, ATF6, ATF7IP, ATP8A1, ATPAF1, B4GALT6, BAZ2B, BCAP29, BCL11A, BCL7A, BDH2, BET1L, BIRC6, BLOC1S5, BORA, BPGM, BTAF1, BTD, C17orf75, C1D, C5orf22, C5orf34, C8B, C8orf34, CADM1, CADM2, CALB1, CAMSAP1, CAMSAP2, CARD19, CBY1, CCBE1, CCR7, CCSAP, CDC42, CDC42SE2, CDH12, CDH2, CDH22, CDH4, CDHR3, CDK8, CENPI, CEP152, CEP170, CFAP52, CHL1, CHMP4B, CHORDC1, CHST1, CHST11, CIDEA, CKAP4, CLTA, CLTRN, CMYA5, CNOT6, COL18A1, COL4A1, COL4A3, COL6A3, COLEC12, CORO2B, COX11, CPTP, CROT, CST7, CTNNBIP1, CTNS, CUL2, CUL5, CYB5A, CYB5R4, CYP27C1, CZIB, DCK, DCLRE1A, DCP2, DDX18, DDX3X, DDX6, DENND10, DGKI, DHCR24, DHX57, DIABLO, DLC1, DLG2, DLG5, DLL1, DMXL2, DNAI1, DNAJC16, DNAL1, DNM1L, DOCK8, DOLK, DPP9, DPYD, DRD2, DRD3, DRGX, DST, DUSP1, DUSP7, DVL1, DYNC2I1, DYNLL2, DYNLT1, E2F7, EDA, EDN1, EFHD1, EFNB2, EIF4E3, EIF4G2, EIF6, ELAVL4, ELK4, ELOC, ELOVL3, EPB41L1, ERAP1, ESD, ESRRG, ETV1, EVC, EYA4, FAF1, FAM149A, FAM168B, FAM193A, FAM204A, FAM20B, FAM91A1, FAT2, FBN1, FBN3, FBXO21, FBXO42, FBXW11, FBXW8, FCHO1, FECH, FETUB, FGF3, FITM2, FN3K, FNBP1, FNBP1L, FOXK2, FOXN2, FRRS1, FUNDC2, FXR1, GAB3, GABRA6, GALNT7, GAPVD1, GAS2L3, GDF5, GET1, GJA4, GLIPR2, GLO1, GLRA3, GLT8D2, GLYR1, GMFB, GMNC, GPBP1, GPC5, GPHN, GPR171, GTF2I, GUCY1A1, GYG1, HACD2, HENMT1, HERC2, HIBCH, HIPK3, HMBS, HS2ST1, HSBP1L1, HSPA14, HSPA4, HSPA4L, HTATSF1, HTR7, HVCN1, IBA57, IFNG, IFT46, IFT54, IGDCC4, IGSF21, IL1RAPL1, IL24, IMMT, IMPA2, INPP5E, IQCB1, IRAG1, ITCH, ITGA11, ITGA9, ITGAV, ITSN2, IYD, JAM2, JMJD7, JMJD8, KBTBD3, KCNIP1, KCTD7, KDM3B, KIAA0040, KIAA0825, KIAA1328, KIAA1671, KIF13B, KIF3A, KIF3B, KIF5B, KL, KLC1, KLF5, KLF6, KLHDC3, KLHL13, KLHL32, KLHL40, KMT2C, KPNA1, LACC1, LCLAT1, LCP1, LDB2, LGALSL, LGR5, LIN28B, LMBRD1, LMLN, LMTK1, LONRF2, LRP12, LRP1B, LRP4, LRP8, LRPAP1, LRRC40, LRRC57, LRRC74B, LTBP1, MACROH2A1, MAFG, MAK, MAP2, MAP3K4, MAT2B, MBOAT2, MBP, MCMBP, MDFIC, MDM2, MED1, MED23, MEOX2, METTL16, MGAT4A, MGAT4B, MGAT4C, MIGA1, MLC1, MMADHC, MMD, MMS22L, MNS1, MSL3, MTCL1, MTMR8, MYOCD, MYOM2, NAA15, NCAM1, NCBP1, NIPAL4, NLK, NOTCH2, NOVA1, NPAS2, NPAT, NPEPL1, NR2E1, NR5A2, NSG1, NTN4, NUP210, NYAP2, OBI1, OFD1, OLFML1, OSBPL11, OSBPL3, OTUD4, OXSM, PACRG, PACS2, PANX2, PARD6B, PARK7, PCSK1, PCSK6, PDIA3, PDIK1L, PHC3, PHTF1, PHYH, PIDD1, PIGK, PIGR, PIH1D2, PIK3CD, PISD, PLAU, PLEKHO1, PLN, PLPP5, PM20D1, PM20D2, PNPLA8, PNRC1, PNRC2, PPARGC1A, PPHLN1, PPIL6, PPP1CB, PRDM11, PRELID3B, PRICKLE2, PRKAG2, PRKCH, PRNP, PRPSAP1, PSME4, PTCH1, PTK2B, PTPRG, PTPRM, PTPRN2, PTS, PXDN, RAB11B, RAB12, RAB14, RAB21, RALBP1, RASGEF1B, RAVER2, RBM20, RBM24, RCOR3, RDH10, RELCH, RESF1, RFK, RFWD3, RGR, RHBDF1, RHOBTB1, RIC8B, RIOX2, RMDN3, RNASEH2B, RNF10, RNF212, RPAP1, RRAGD, RSPRY1, RTN1, RUBCN, RUNX1T1, SAP130, SCARB2, SCLY, SEC22C, SELENON, SEMA3C, SERPINE3, SERPINH1, SESTD1, SFXN5, SGMS1, SGPL1, SGSM2, SHMT1, SHTN1, SIK1, SIPA1L2, SIRT4, SKP1, SLC1A1, SLC1A3, SLC25A15, SLC25A19, SLC2A9, SLC34A2, SLC35D3, SLC35F2, SLC39A11, SLC45A2, SLC46A3, SLC6A15, SLC9A6, SLCO4A1, SLIT2, SLX4, SMIM5, SMNDC1, SMS, SNAP25, SNAP91, SNRK, SNRPB2, SNTB1, SOCS4, SOCS5, SORCS1, SOS1, SOX30, SOX5, SPATA18, SPINT1, SPON1, SPTLC1, SRI, SRPK2, ST3GAL5, STK17B, STK4, STX7, STXBP3, SULF1, SV2B, SYK, SYN2, SYNC, SYNDIG1, SYNGR3, SYT4, SZRD1, TAF3, TAF4, TANC1, TBC1D32, TBL1X, TBL1XR1, TCOF1, TENT2, TFDP2, TFEB, TLE4, TLR3, TM9SF3, TMEM165, TMEM186, TMEM192, TMEM207, TMEM266, TMEM38B, TMEM39B, TMEM41A, TMEM53, TMEM9, TMOD3, TMPRSS2, TMSB4X, TNFAIP1, TNFAIP8, TNN, TNPO1, TNRC6A, TOMM70, TOR4A, TPRN, TRABD, TRADD, TRAK1, TRAP1, TRRAP, TSPAN5, TSPOAP1, TTC39A, TTC7A, TTC8, TTLL1, UBE2D1, UBE2D3, UBE2W, UBN1, UBP1, UGDH, UGT8, UNC79, UNKL, UPF3A, UQCRC2, UROC1, USP47, USP48, USP54, USP6NL, USPL1, VCPIP1, VEGFC, VPS4B, VPS50, VTI1A, WASHC5, WASL, WBP2, WDFY3, WDR47, WIPI2, WNT16, WSCD1, XPO4, XRCC2, XRN1, YPEL5, YWHAB, ZAR1, ZBTB18, ZCCHC2, ZDHHC12, ZDHHC15, ZDHHC17, ZDHHC23, ZFPM2, ZNF217, ZNF341, ZNF618, ZSWIM7

Column: 40104_2022_697_MOESM6_ESM.xlsx-S4-Unnamed_1
Caption: (Fig. 3A). Furthermore, we predicted the target genes of the two most expressed miRNAs (miR-1**4**)  Additional file 6: Table S4. miR-148a-3p predict target genes
Genes (402): ABCA1, ABHD13, ACVR1, ACVR2B, ADAM10, ADAM12, ADAM17, ADAMTS1, ADAMTS18, ADAMTS19, ADAMTS5, ADCY2, ADGRB3, AGFG1, AGO2, AGO3, AGO4, AGPAT5, AKAP1, ALCAM, AMMECR1, ANK2, AP1G1, ARF4, ARFIP1, ARK2N, ARL8B, ARPP19, ARRDC3, ASPH, ATP11A, ATP2A2, ATP8A1, ATXN1, ATXN7L1, B4GALT5, B4GALT6, BACH2, BAZ2B, BBX, BCL2L11, BCL7B, BICC1, BMP3, BRWD3, BTAF1, BTBD3, C5orf24, C6orf62, CADM1, CAMSAP2, CAND1, CANX, CAPRIN1, CASZ1, CBLB, CCDC144A, CCDC6, CCDC88A, CCNY, CDC14A, CDC42SE2, CDH20, CDH7, CDK13, CDK19, CDK5R1, CDK8, CDKN1B, CENPP, CERS6, CHD1, CHD7, CHD9, CHMP4B, CHST1, CLCN3, CLCN6, CLOCK, CLUH, CLVS2, CNOT6, CNR1, CNTN4, COL2A1, COL4A1, COL6A3, CPEB4, CRIM1, CTTNBP2NL, CUL4A, CUL5, DCP1A, DCUN1D4, DDX17, DDX6, DICER1, DLL1, DLL4, DNAJB12, DPP9, DRGX, DUSP1, DUSP16, DYNLL2, DYRK1A, E2F3, E2F7, EDARADD, EEA1, EFNB2, EIF4E3, ELAVL2, ELAVL4, EMX2, EPB41L1, EPS15, ERRFI1, ESR1, ESRRG, ETV1, ETV3, FAF1, FAM168B, FAM184A, FAM43A, FANCA, FBN1, FCHO2, FEM1C, FIGN, FLOT2, FMR1, FNBP1L, FOXF1, FOXK2, FRYL, FUBP1, FUT9, FXR1, GAP43, GAS1, GBP2, GDI2, GJD2, GMFB, GPR137C, GRID2, HECW2, HIF1AN, HIPK3, HIVEP1, HLF, HMGA2, HMGB3, HOMER1, HOXC8, HS2ST1, HSPA4L, IGF2BP3, ING2, INHBB, INO80, IPO5, ITGA9, ITGAV, ITGB8, ITSN2, JARID2, JPH3, KCNJ6, KCNN3, KDM2B, KDM7A, KIAA0232, KIAA1217, KLF4, KLF5, KLF6, KMT2A, KPNA1, KPNA4, LCOR, LEPROTL1, LGALSL, LIMD2, LIN28B, LNPEP, LONRF3, LRCH1, LRP4, LRP8, LTBP1, LYSMD2, MACIR, MACROH2A1, MAF, MAFB, MAFG, MAP3K2, MAP3K4, MAP3K9, MBOAT2, MDFIC, MDGA2, MED12L, MEOX2, MET, MGAT4A, MIER1, MITF, MMD, MOSMO, MPPED2, MRPS25, MSI2, MTCL1, MTF1, MTMR10, MTMR12, MTMR9, MTSS2, MXD1, MYBL1, NAA15, NAP1L1, NCAM1, NEUROD1, NFAT5, NHS, NLK, NOG, NOL4L, NOVA1, NPAT, NPEPL1, NPTN, NR2E1, NRP1, NSD1, NSD2, OBI1, OSBPL11, OTUD4, OTX2, OXSR1, PACS2, PAN3, PCYT2, PDE4D, PDE7A, PDIA3, PHACTR2, PHF3, PHIP, PIP4P2, PITPNM2, PLPP3, PNRC1, PPARGC1A, PPARGC1B, PPFIA2, PPP1CB, PPP1R12A, PRICKLE2, PRKAA2, PRKAG2, PTEN, PTGES3, PTGR3, PTPN14, PTPRD, PTPRM, QKI, RAB10, RAB12, RAB14, RAB39B, RALA, RALBP1, RALGPS1, RANBP6, RASSF8, RBFOX2, RBM24, RC3H1, RELCH, RFX7, RICTOR, RLIM, RMND5A, RNF149, RNF38, ROBO1, ROBO2, ROCK1, RORA, RORB, RPS6KA6, RRAGD, RSBN1L, RTN1, RTN4, RUNX1T1, S100A7A, S1PR1, SBF2, SCML2, SECISBP2L, SESTD1, SIK1, SIX4, SKIDA1, SKP1, SLC24A4, SLC6A15, SLC7A14, SLITRK3, SMS, SMURF2, SNAP91, SNRK, SNX2, SNX27, SOBP, SOS1, SOS2, SOX11, SOX5, SPRYD7, SRPK2, SRSF11, SSBP3, ST18, STAM, STK38L, STOX2, STXBP5, STYX, SUGT1, SULF1, SYNCRIP, SYNJ1, SYT1, SZRD1, TAF4, TAF4B, TANC1, TBC1D14, TBC1D8, TBL1XR1, TENM4, TET2, TFDP2, TGFBRAP1, TIMCC, TMED7, TMEM170B, TMSB4X, TMSB4Y, TNPO1, TNRC6A, TNRC6B, TNRC6C, TOMM70, TRPS1, TXLNG, UBB, UBE2D1, UBE2D3, UBE2W, UBE4B, UGCG, UGT8, UNC5D, UNC79, USP32, USP47, USP48, USP6, VAV2, VCPIP1, VTI1A, WAPL, WASL, WDR20, WDR47, WIPI2, XPO4, YWHAB, ZBTB16, ZBTB18, ZBTB20, ZC3H12B, ZC3H12C, ZCCHC2, ZDHHC17, ZFHX3, ZFPM2, ZNF217, ZNF618, ZNF804A

Column: 40104_2022_697_MOESM6_ESM.xlsx-S4-Unnamed_2
Caption: (Fig. 3A). Furthermore, we predicted the target genes of the two most expressed miRNAs (miR-1**4**)  Additional file 6: Table S4. miR-148a-3p predict target genes
Genes (833): AATF, ABCA5, ABCB7, ABCC4, ABHD12, ABHD12B, ABI2, ABL2, ACAP3, ACER3, ACP3, ACVR1, ADAM10, ADAM23, ADAMTS1, ADAMTS18, ADAMTS19, ADAMTS20, ADAMTS6, ADAMTS7, ADARB2, ADCY2, ADCY7, ADGRB3, ADRA2C, AFF2, AGFG1, AGO4, AGPAT5, AHR, AKAP1, ALCAM, ALG13, ALKBH5, AMPH, ANXA8L1, AP1G2, AP2B1, APCDD1L, APELA, ARAP2, ARF4, ARFIP1, ARHGAP45, ARHGAP5, ARHGEF1, ARHGEF18, ARHGEF26, ARHGEF4, ARL6IP1, ARL6IP4, ARL8B, ARNT2, ARPP19, ARRDC3, ASB10, ASB2, ASIC5, ASXL3, ATAD1, ATE1, ATF6B, ATL2, ATM, ATP11A, ATP2A2, ATP8A1, ATXN1, ATXN7L1, B4GALT5, B4GALT6, BACH2, BARHL2, BAZ2B, BCL11A, BCL7B, BDKRB1, BEND7, BHLHE41, BICC1, BLOC1S5, BMAL2, BMF, BMP2K, BOD1, BPGM, BRWD3, BTAF1, BTBD3, BYSL, C12orf75, C1D, CA12, CA7, CABLES1, CACHD1, CACNA2D4, CADM1, CADM2, CALCR, CAMSAP3, CAMTA2, CAND1, CAPN14, CAPN3, CAPN6, CAPN9, CAPRIN1, CARF, CASZ1, CBLB, CCBE1, CCDC107, CCDC13, CCDC50, CCDC6, CCDC71, CCDC85A, CCDC88A, CCDC92, CCDC92B, CCN1, CCNF, CCR7, CCSER2, CD164, CDC42SE2, CDH5, CDK13, CDK19, CDK8, CDKN1B, CHAF1B, CHD7, CHMP4B, CHST1, CKAP4, CLASP1, CLCN6, CLEC16A, CLIP1, CLOCK, CLTA, CLTRN, CLUH, CMTR1, CNOT6, CNP, CNR1, CNTN4, COL26A1, COL2A1, COL4A1, COL4A5, COL6A3, COMMD10, COPS7B, CORIN, CPEB4, CPLX2, CRAMP1, CRAT, CRB1, CSRNP1, CTIF, CTNNAL1, CTTNBP2NL, CUL5, CXADR, CYB5R4, CYTH3, DAB2IP, DAGLB, DAPK2, DCK, DCP1A, DCUN1D4, DDX6, DENND1B, DENND4A, DENND4C, DET1, DGKE, DGKQ, DHRS13, DIP2B, DIPK1C, DLG2, DLGAP5, DLL1, DNAJB12, DNAJC7, DNAL1, DNMT1, DOCK8, DOT1L, DPP4, DPP9, DRD3, DUSP16, DUSP7, DVL1, DYNLL2, DYNLT1, E2F2, E2F7, ECM2, EDA, EEIG1, EFCAB11, EIF4E3, EIF6, ELAVL2, ELAVL4, ELK4, ELMO3, ENC1, ENDOD1, ENPP4, ENTPD1, EPAS1, EPB41L4B, EPS15, EPS8L2, ERICH3, ERRFI1, ESD, ETNK1, ETV1, ETV3, EVA1B, EVC2, F13B, F2RL3, FAM107A, FAM107B, FAM168B, FAM169A, FAM222B, FAM234A, FAM78A, FAR2, FBN1, FBN3, FBRSL1, FBXL14, FBXL4, FBXO21, FBXO42, FBXW5, FCHO2, FECH, FGF13, FIGN, FILIP1, FMR1, FN3K, FOXF1, FOXI1, FRS2, FRYL, FUT9, FXR1, GAB3, GADL1, GALNT13, GBE1, GLYR1, GMFB, GNA12, GNB5, GPAM, GPATCH2L, GPATCH8, GPC1, GPCPD1, GPR12, GPR137C, GPR146, GPR171, GRID2, GRIK3, GRIN2A, GRM1, GTF3C5, GUCY1A1, GUSB, GYG1, HAGHL, HEATR5A, HEBP1, HECTD2, HECW2, HEG1, HHLA2, HIC2, HIF1AN, HINT3, HIVEP1, HIVEP3, HLCS, HLX, HMBS, HNMT, HOMER1, HP1BP3, HRH2, HSD3B7, HSPA4L, HYCC1, IDS, IFFO2, IFNG, IFT46, IGDCC3, IGF2BP3, IL15RA, IL17RA, IL18RAP, IL1RAPL2, IL20RB, IL2RA, IL4R, IMMT, ING2, INHBB, INO80, INPP5E, IRAG1, IRF1, IRS4, ITGA11, ITGA9, ITGAV, ITGB8, ITSN2, IYD, JAKMIP2, JAM2, JMJD7, JPT2, KANK3, KATNBL1, KCND1, KCNE4, KCNG4, KCNH5, KCNT2, KCTD15, KDM7A, KIAA0232, KIAA1217, KIAA1328, KIAA1671, KIF1C, KIF3A, KIF3C, KIT, KLF4, KLF6, KLHDC8B, KLHL34, KLHL4, KLHL42, KLHL9, KPNA1, KPNA5, LCMT1, LCMT2, LCP1, LEPROT, LGALSL, LHX6, LIN7C, LINGO2, LIPA, LMBRD1, LMLN, LONRF3, LRBA, LRCH1, LRCH2, LRFN2, LRP1, LRP2, LRP4, LRPAP1, LRRC40, LRRC57, LRRC66, LRRFIP2, LRRTM3, LSM11, LTBP1, LTBP2, LTBP4, LYSMD2, LZTS3, MAB21L3, MACROH2A1, MAFG, MAGI3, MAL2, MAP2, MAP3K10, MAP3K3, MAP3K4, MAP3K9, MAPK11, MAPKBP1, MARVELD3, MAT2B, MBNL3, MBOAT2, MBP, MC3R, MCMBP, MDFIC, MDGA1, MDM2, MED1, MED12L, MEGF11, MEOX2, METTL16, MFGE8, MIER1, MIGA2, MMD, MOB4, MOXD1, MPZL3, MSI2, MSRB3, MTFR1L, MTMR10, MTMR12, MTMR8, MTPAP, MVB12B, MXD1, MYH11, MYOM2, NAA15, NAA50, NAALADL2, NAXD, NCEH1, NCK2, NCOR1, NDST3, NDUFS1, NFAT5, NFS1, NHS, NKIRAS1, NLK, NLRC5, NMS, NOBOX, NODAL, NOVA1, NOX4, NPAS3, NPAT, NPEPL1, NPTN, NPTX2, NPY4R, NR4A3, NRAS, NRG1, NRG3, NRIP1, NRP1, NSD2, NSG1, NTN4, NUAK2, NUFIP1, NUP210, NUP214, OBI1, ONECUT2, OSBPL11, OTOP2, OTUD4, OTUD7A, OXSR1, PANX1, PAQR5, PAX5, PCDH10, PCDH9, PCGF3, PCYT1A, PDE1C, PDE8A, PDGFB, PDIA3, PDIK1L, PDZK1IP1, PERM1, PEX5L, PGBD5, PGM2L1, PGS1, PHACTR2, PHC3, PHF3, PHIP, PHPT1, PHRF1, PHTF1, PHYH, PI4K2A, PI4KA, PICALM, PIH1D2, PIK3CD, PIKFYVE, PISD, PITPNC1, PITPNM2, PLA2G4B, PLAGL2, PLCD1, PLEKHA5, PLEKHF2, PLEKHH1, PLEKHO1, PLN, PLSCR5, PM20D1, PNPLA2, PNPLA6, PNPLA8, PNRC1, PNRC2, POFUT2, POLRMT, PPCS, PPM1K, PPM1L, PPP1CB, PPP1R12A, PPP1R7, PPP2R3B, PRDM11, PRDM15, PRDM16, PRELID3B, PREX1, PREX2, PRICKLE2, PRKAG2, PRKCH, PRKCZ, PRMT8, PRP4K, PRPS1, PRR16, PSMD3, PSTPIP1, PTEN, PTGES3, PTP4A3, PTPN1, PTPN14, PTPN3, PTPRM, PTTG1IP, PXDN, PXK, PYCR1, QKI, RAB10, RAB12, RAB14, RAB21, RAB8A, RABGAP1, RABGAP1L, RAI14, RALBP1, RALGPS1, RAP1GDS1, RAP2B, RASSF8, RBBP8, RBM20, RBM24, RC3H1, RC3H2, RCAN3, RCC2, RCOR3, RD3, RELCH, REN, RET, RFX7, RGS8, RLIM, RNASEH2B, RNF10, RNF38, ROBO1, ROBO2, ROCK1, RPA1, RPA3, RPH3AL, RPS24, RPS6KA6, RRAGD, RSPRY1, RTN1, RUBCN, RUFY2, RUNDC1, RYBP, S1PR1, SACK1D, SAMHD1, SBF2, SCARB2, SEC14L5, SEC22C, SEH1L, SELENON, SELENOT, SEMA7A, SEPTIN11, SEPTIN5, SEPTIN8, SERINC3, SESTD1, SETMAR, SF3A1, SFXN2, SGCG, SGPL1, SGSM2, SHF, SIK1, SIM1, SIX4, SKIDA1, SKP1, SLC13A4, SLC16A7, SLC1A4, SLC24A2, SLC24A3, SLC25A13, SLC25A19, SLC25A29, SLC26A4, SLC26A9, SLC2A1, SLC34A2, SLC35F2, SLC37A4, SLC46A2, SLC4A4, SLC5A7, SLC67A2, SLC6A15, SLC6A20, SLF2, SLN, SMG1, SMS, SNAP91, SNRK, SNX19, SNX27, SNX30, SNX9, SOCS5, SOS1, SOS2, SOX30, SPATA13, SPATA18, SPATA6L, SPHKAP, SPRYD7, SPTSSA, SRGAP2, SRI, SRSF11, SSBP2, SSH2, ST18, ST8SIA2, STAM, STARD13, STEAP2, STK17B, STK24, STK38, STK38L, STK4, STN1, STRBP, STX12, STXBP1, STXBP3, STXBP5, STYX, SUGT1, SUN2, SUZ12, SVOPL, SYNC, SYNCRIP, SYNE3, SYNJ1, SYT4, SZRD1, TAB3, TAF1D, TAF4, TAF5L, TATDN3, TBC1D13, TBC1D8, TBL1XR1, TCOF1, TENT2, TERF2IP, TFAP2D, TFCP2L1, TFDP2, TFEB, TGFB2, TGFBRAP1, TH, TICAM1, TIPE3, TLL1, TM7SF3, TMC1, TMED7, TMEM125, TMEM161B, TMEM170B, TMEM200B, TMEM245, TMEM38B, TMEM65, TMEM9, TMOD3, TMSB4X, TNPO1, TNRC6A, TNRC6B, TNRC6C, TOMM70, TP63, TPRN, TRAK1, TRERF1, TRIM36, TSEN54, TSHZ2, TSNARE1, TTLL11, TWSG1, TXK, TXLNG, UBAP1, UBB, UBE2D1, UBE2D3, UBE2L3, UBE2W, UBE4B, UBP1, UBR2, UHRF1, USP12, USP22, USP32, USP33, USP47, USP48, USP54, USP6NL, VAMP2, VAMP7, VCL, VDAC1, VPS37B, VSTM2A, VTI1A, WASHC4, WBP2, WDFY3, WDR20, WDR33, WDR47, WDTC1, WIPI2, WNK2, XKR4, XKR6, XPO4, YPEL1, YPEL5, YWHAB, ZAR1L, ZBTB18, ZBTB42, ZC3H12C, ZCCHC2, ZCCHC7, ZDBF2, ZDHHC15, ZDHHC17, ZDHHC23, ZFYVE26, ZHX3, ZIC4, ZMAT3, ZMAT4, ZNF469, ZNF706, ZNF804A, ZNRF1, ZSWIM7

Column: 40104_2022_697_MOESM6_ESM.xlsx-S4-Unnamed_3; 40104_2022_697_MOESM7_ESM.xlsx-S5-Unnamed_3
Caption: (Fig. 3A). Furthermore, we predicted the target genes of the two most expressed miRNAs (miR-1**4**)  Additional file 6: Table S4. miR-148a-3p predict target genes
Genes (145): ABCG1, ABCG2, ACBD7, ACP5, ACSBG2, ADORA1, AGTPBP1, AKAP6, ANKDD1A, APELA, APLP2, ARHGEF26, ASPH, ATP6V0D2, ATP6V1B2, B3GNT4, BANK1, BARX2, BECN1, BIRC2, BMPR2, BTK, CA2, CARD11, CARMIL1, CD5, CD6, CD80, CILP, CLCN5, CPM, CRTAM, CSTA, CYP3A4, CYTL1, DACT2, DAPP1, DCBLD1, DCLK3, DISC1, DNAH3, DOK1, EFHD1, ELAPOR2, ETNPPL, EYA4, F13A1, FARP1, FKBP10, FKBP9, FMOD, FN3K, FNIP2, GALNT6, GASK1A, GNAZ, GPNMB, GSTO1, GUCY1A2, HAND2, HBEGF, IFI6, IFIT5, IL10RA, IRAG2, KCNG4, KLHDC8B, KRT14, KRT19, LFNG, LHFPL5, LITAF, LRFN5, LRRC8A, LSAMP, MANBA, MAP3K8, MATN3, MCF2L2, MCOLN2, MCOLN3, MGAT4A, NID1, NLRC3, NOS1, NPTXR, NTN1, OASL, OLFML1, OPRM1, OPTC, OSBPL11, OSBPL3, PAMR1, PCSK2, PDCL2, PEDS1, PI15, PLA2G15, PLCL2, PLEK, PLEKHA2, PMEL, PRDM2, PRELP, PRR5L, PTGS1, PTPN5, PTPRE, QTGAL, RAB44, RC3H2, RNF213, SCN9A, SEC14L5, SEMA3C, SGCD, SH3BP2, SLC1A6, SLC39A8, SLC45A4, SLC5A5, SMAD5, SNAI1, SOX17, SQSTM1, SREBF2, STC2, STRA6, SUSD3, TAGAP, TBXAS1, TEC, TMC3, TNFSF11, TNIP2, TPM2, TRIM66, TRPM1, TSPAN10, TXN, UBASH3A, VAV3, WDFY4, ZC3H12A

Column: 40104_2022_697_MOESM7_ESM.xlsx-S5-Table_S5_miR-30a-5p_predict_target_genes
Caption: Furthermore, we predicted the target genes of the two most expressed miRNAs (miR-148a-3p and miR-30a-**5**)  Additional file 7: Table S5. miR-30a-5p predict target genes
Genes (222): AACS, ABRACL, ACTC1, ADAM22, ADAMTS3, ADAMTS6, ADGRA3, ADGRL3, ALDH5A1, AMER2, AMOTL2, AP3S1, APBA1, ARHGAP11A, ARHGEF3, ARID4A, ARID4B, ATP2B1, ATP6V1C1, AZIN1, BAHD1, BCL9, BDH1, BECN1, BIRC6, BNIP3L, BRD10, BTBD7, CA4, CACNA1B, CAMSAP1, CARS1, CCNK, CEP44, CHKA, CHST1, COG5, COL9A1, CPA6, CPEB2, CPNE8, CSMD3, CSNK2A2, CUL2, CYRIA, DESI2, DGKB, DMD, DOCK7, DPY19L3, EED, EHD3, ELOVL5, EPC2, ESCO1, ESM1, EXOC2, FAM221A, FBXO34, FHIP2A, FST, GABRA6, GALNT1, GALNT3, GALNT7, GAS2L3, GATM, GIGYF2, GLCCI1, GNA13, GPATCH11, HCFC2, HMG20A, HTR7, INPP4B, INTS11, IP6K3, IQGAP1, ITPK1, JAKMIP2, JOSD1, KCNH7, KCNQ5, KCTD7, KIAA0930, KIF16B, KMT2C, LATS2, LGI1, LGR5, LHX8, LIMCH1, LIN28B, LNPK, LONRF1, LRP1B, LRRC17, MACC1, MAGI2, MAML1, MAN1A2, MAP3K5, MAP3K7, MBNL1, MBNL3, MCTS1, MED23, MESD, MMD, MOB4, MTDH, MYO16, NAA25, NADK, NCAM1, NDNF, NEDD4, NEDD4L, NEFM, NFIB, NR3C2, NR4A2, NR5A2, NUP210, NUS1, OLFML1, OTUD6B, P4HA1, PARG, PAWR, PAXBP1, PCBD1, PCDH17, PDCD10, PDIA5, PHF20L1, PHTF2, PLCH1, POLR3E, PPARGC1A, PPP1R14C, PPP3CB, PPP3R1, PRDM1, PROS1, PSMD5, PTER, PTPDC1, PUS10, QSER1, R3HDM1, RASA2, RASAL2, RASGEF1B, RBFOX1, REV1, RGS17, RHOG, RSPO2, RUNX2, SALL4, SATB1, SCAF4, SCN3A, SCN5A, SEC23A, SEC61A2, SEMA3A, SEMA6D, SHOC2, SLC15A4, SLC16A10, SLC1A2, SLC25A24, SLC30A4, SLC35F4, SLC68A1, SLC6A6, SMC1B, SNAI1, SNAP47, SNX16, SOCS6, SOS1, SP4, SPHKAP, SPPL2A, SRPK2, SRSF7, SSX2IP, STARD3NL, STK17B, STK39, STX2, SYNCRIP, TAF4B, TBC1D15, TCF21, TENT5A, TFDP1, TMCC1, TMEM178A, TMEM181, TNRC6A, TRIM59, TRIQK, TTPA, UBE2I, UBE2J1, UBN1, USP15, USP47, VKORC1L1, WDR44, WDR7, XPO1, XPR1, YAF2, YWHAZ, ZBTB18, ZCCHC2, ZNF592

Column: 40104_2022_697_MOESM7_ESM.xlsx-S5-Unnamed_1
Caption: Furthermore, we predicted the target genes of the two most expressed miRNAs (miR-148a-3p and miR-30a-**5**)  Additional file 7: Table S5. miR-30a-5p predict target genes
Genes (207): ABAT, ADAMTSL2, ADGRA3, ADGRL3, ADRA2A, ADRB1, AGO1, AGO4, ARHGEF6, ARID1A, ASXL3, ATAD2B, ATOSA, ATRN, BACH1, BAZ1A, BAZ2B, BCL11B, BECN1, BEND7, BMPR2, BNC2, BRWD3, C8orf44-SGK3, CACHD1, CACNA1C, CAND1, CAPZA1, CARS1, CCNJL, CCNK, CEP350, CFL2, CHD7, CHRM3, CNKSR2, COL9A3, CRKL, CSNK1G1, CUL2, DAG1, DDX19A, DDX19B, DENND4A, DLL4, DOCK7, DPY19L3, ELAVL4, ELFN2, ELMO1, EPB41, ERRFI1, ESRRG, FAM13A, FAM43A, FAM81A, FHIP2A, FOSL2, FOXB1, FOXD1, FOXO3, FRZB, FYN, GAN, GCLC, GDI2, GIGYF2, GOLGA4, HBS1L, HCFC2, HCN1, HECTD4, HERC2, HIVEP1, HOXA11, HOXB8, HSPE1-MOB4, HTRA3, IGF1R, IL1RAPL2, IRS1, IRS2, IRX4, ITGB3, ITPK1, ITSN1, JARID2, JDP2, KATNBL1, KCTD7, KMT2A, LONRF1, LRMDA, LRP6, MAGI2, MAP3K5, MAP4K4, MARK1, MARK3, MAU2, MBNL3, MEIS2, MEX3D, MKRN3, MMP16, MOB4, MPPED1, MSI2, MYOM2, NAA25, NAALADL2, NACC2, NADK, NAV3, NCALD, NCAM1, NEFM, NEGR1, NF1, NFATC3, NFIA, NFIB, NIBAN1, NR2F2, NR6A1, NSUN3, NUDT5, P4HA1, PELI1, PGP, PHIP, PIEZO2, PIP4K2B, PLPPR4, PPFIA2, PRKAR1A, PRRX1, RAB23, RANBP9, RAP1B, RAP2B, RAPGEF4, RASAL2, RCOR1, REEP1, RFX2, RFX7, RNF220, SALL4, SATB1, SATB2, SCN8A, SDCBP, SEC61A2, SGK3, SH2B3, SIK3, SLC6A9, SLC7A10, SMAD2, SNAI1, SOX13, SPHKAP, STAU1, STK39, STOX2, STX7, STXBP1, SUPT3H, SYNGR3, TAF4B, TCF21, TENM1, TET3, THBS2, TIMP3, TLL2, TMEM181, TNKS, TNRC6B, TRPS1, TRRAP, TTBK1, UBE2D3, UBE2F, UBE2J1, UBN2, USP24, USP47, UST, VAPA, VCF1, VCF2, VPS26B, VSTM4, YPEL2, YTHDF2, YWHAZ, ZBTB10, ZBTB18, ZCCHC14, ZDHHC17, ZEB2, ZFP36L2, ZNF608, ZNF644, ZNF711

Column: 40104_2022_697_MOESM7_ESM.xlsx-S5-Unnamed_2
Caption: Furthermore, we predicted the target genes of the two most expressed miRNAs (miR-148a-3p and miR-30a-**5**)  Additional file 7: Table S5. miR-30a-5p predict target genes
Genes (538): A1CF, AACS, ABAT, ABRACL, ACTC1, ACVR1, ADAMTS5, ADAMTS6, ADAMTS9, ADCY7, ADGRA2, ADGRA3, ADGRD1, ADRA1D, ADRA2A, ADTRP, AFF2, AFG2A, AGR2, AIDA, AKT1, ALG1, ALG10, AMER2, AMOTL2, ANAPC10, ANKHD1, ANKRD17, ANKRD26, ANKRD34B, ANO4, AP3S1, APBA1, AQP3, ARHGAP11A, ARHGEF3, ARHGEF4, ARHGEF6, ARID4A, ARID4B, ARK2C, ARL15, ARL6IP5, ASPA, ASXL3, ATAD2B, ATL2, ATOSA, ATP2A2, ATP2B1, ATP6V1C1, ATRN, B4GALT6, BCL9, BCOR, BECN1, BICDL1, BNC1, BNC2, BNIP3L, BOD1, BORA, BRD10, BTBD10, C2CD2, CACHD1, CACNB2, CACYBP, CADM2, CALD1, CAND1, CAPN5, CAPN7, CAPZA1, CARF, CARS1, CBLB, CBX7, CCDC6, CCDC71L, CCDC88A, CCNK, CCNT2, CCSAP, CD99L2, CDC37L1, CDC42, CDCP1, CDH13, CEP112, CEP170B, CEP19, CEP350, CERT1, CETN2, CHD7, CHKA, CHL1, CHST1, CHSY1, CLOCK, CNOT9, COL19A1, CPSF6, CRKL, CSMD3, CSNK1A1L, CUL2, CYP1B1, CYRIA, DCBLD1, DCLRE1A, DCUN1D4, DDAH1, DDX11, DENND1B, DENND4A, DEPDC1, DESI2, DGKB, DGKQ, DLG5, DLGAP4, DLL4, DNAJC13, DOCK6, DPYSL2, DZIP1, EDEM3, EDNRA, EED, ELAVL4, ELMOD2, ELOVL5, EML4, EPB41L3, EPC2, EPG5, EPHA10, ERG, ERRFI1, ESCO1, ESM1, ESYT3, F2R, FA2H, FAM110B, FAM124A, FAM199X, FAM221A, FAM91A1, FBXL17, FGD6, FHIP2A, FIGN, FNIP2, FOXO6, FRZB, FST, FUCA2, FZD3, G3BP2, GABRA1, GALNT1, GALNT2, GALNT7, GAS2L3, GATM, GCLC, GDNF, GFPT2, GIGYF2, GIT2, GJA3, GLCCI1, GLCE, GLIPR2, GNG10, GOLGA4, GPATCH11, GPR160, GPR180, GRB10, GRHL1, GSKIP, GXYLT1, GYG2, HBS1L, HCFC2, HDAC9, HECW1, HIC2, HMG20A, HMGB3, HOXA1, HSPD1, IL1RAPL2, INO80D, INPP5F, IP6K3, IRF4, IRX4, ITPK1, JDP2, KCNQ5, KCTD7, KDM3A, KIAA0930, KIF3B, KLF10, KLF13, KLF9, KLHL20, KLHL28, KLHL32, KLHL42, KMT2C, KSR1, LANCL3, LARGE1, LARP1B, LATS2, LGI1, LGR5, LHX8, LIN28B, LIN7A, LNPK, LONRF1, LRCH2, LRP6, LRRC17, LRRC40, LRRC8D, LSM14B, LY86, MAD2L1BP, MAML1, MAN1A2, MANEAL, MAP3K13, MAP3K7, MAPK1IP1L, MARK1, MAST4, MBNL3, MEX3D, MFSD6, MICU2, MIEF2, MIER2, MIER3, MMD, MOB4, MTMR8, MTMR9, MTTP, MYO16, NAALADL2, NABP1, NADK, NALCN, NAPEPLD, NAV3, NBN, NCAM1, NCBP2, NDEL1, NDNF, NEDD4, NEDD4L, NEIL3, NF1, NFATC3, NPY2R, NR3C1, NR4A2, NR5A2, NR6A1, NRBF2, NRG3, NT5C1B, NT5E, NTRK2, NUFIP2, NUS1, OGN, ORAI2, OTUD6B, PANK3, PAPOLA, PARG, PARVB, PAWR, PAXBP1, PCDH11X, PCDH17, PCGF3, PCYT1A, PDCD10, PDCD5, PDE7A, PDIA5, PDSS1, PFN1, PGP, PGRMC1, PHACTR2, PHTF2, PIEZO2, PIGP, PIP4K2A, PIP4K2B, PJA1, PKNOX2, PLAGL2, PLCH1, PLCXD3, PLPPR4, PLXNA2, PLXNC1, PNISR, PNPLA3, POLR3E, POLR3G, PPARGC1A, PPID, PPIP5K2, PPP1R12A, PPP1R9A, PPP3CA, PPP3R1, PPTC7, PRDM1, PRDM10, PRICKLE1, PRKN, PROSER1, PRPF40A, PSMD5, PTP4A1, PTPDC1, PTPN13, PTPN2, PTPRM, PUS10, PUS7L, QKI, R3HDM1, RAB23, RAB8A, RABGAP1, RAI14, RALYL, RAP1B, RAP2A, RAPGEF2, RASA1, RASA2, RASD1, RASEF, RASGEF1B, RBFOX1, RCOR1, REEP3, RFX3, RFX6, RFX7, RGS9BP, RHBDD2, RHOB, RIT1, RNF111, RNF114, RNF14, RNF220, RNF8, ROPN1L, RORA, RRAD, RTKN2, RUNDC3B, RUNX2, RUNX3, RXFP1, SACK1B, SACK1F, SALL4, SAMD8, SATB1, SCAMP4, SCN2A, SCN3A, SCN5A, SCN8A, SDCBP, SEC23A, SEC61A2, SEMA3A, SEMA6B, SEMA6D, SEPTIN4, SERAC1, SETD5, SETD7, SGCB, SGCD, SH2B3, SH3BGRL, SH3RF1, SHISA2, SHOC2, SIK3, SIX1, SLC18A2, SLC1A2, SLC25A25, SLC30A4, SLC35A2, SLC35F1, SLC35F3, SLC35F4, SLC4A7, SLC7A10, SLC9D1, SLCO5A1, SLIT1, SMAP1, SMIM10L1, SNAI2, SNAP47, SNX16, SNX29, SOCS1, SOCS3, SON, SOS1, SOX13, SOX3, SOX30, SP4, SPAST, SPATA6L, SPEN, SRD5A1, SRP54, SRSF7, SSBP2, SSH2, STAC, STIL, STIM2, STK10, STK17B, STK39, STOX2, STT3B, STX2, SUPT3H, SYNPR, TAF4B, TAOK1, TBC1D15, TBC1D22A, TBC1D2B, TBL1XR1, TCFL5, TDG, TENM1, TENM3, TENT5A, TENT5D, TFDP1, THAP12, THBS2, THRB, TLL2, TMCC1, TMEFF1, TMEM41B, TMEM47, TMOD2, TNFRSF19, TNRC6A, TNRC6B, TNRC6C, TRABD, TRIL, TRIM2, TRIM23, TRIO, TTLL7, TTPA, TWF1, TXNDC5, TYR, UBAC1, UBE2D3, UBE2I, UBE2J1, UBE2V2, UBE3C, UBN2, UNC5C, VAT1, VAT1L, VAV3, VPS26B, VRK1, VSTM2A, WDR44, WDR7, WIPF1, WNT8A, WWP1, XPO1, YAF2, YOD1, YPEL2, YTHDF2, ZBTB10, ZBTB18, ZBTB21, ZCCHC2, ZCCHC24, ZDHHC17, ZDHHC21, ZFC3H1, ZMYND8, ZNF365, ZNF488, ZNF518A, ZNF521, ZNF592, ZNF608, ZNF644, ZNF827, ZNRF1
